Paper: PMC6284220
Source: Rummagene, which extracts columns of genes from supplementary tables. Genes are given as human symbols even where the study used another organism, and not in the table's order.

Column: main.nxml--Target
Caption: Biosystems, Wilmington, MA, USA. The primer sequences used for real-time PCR are listed in **Table 3**  Oligonucleotide primers used for quantitative RT-PCRGAPDHMUC2IgAZO1ZO2CLDN1CLDN5OCLNNFKB1TLR2BTLR4
Genes (8): NFKB1, GAPDH, TJP2, OCLN, CLDN5, MUC2, TLR4, CLDN1
